Gene lists read by software from the paper's tables and supplementary files (Rummagene). Names were converted to human gene symbols, whatever the organism studied; row order is not kept.

Genes (80): ACTB AEBP1 ALB ANKS1A APOC1 ARID4B ATXN10 C16orf96 CBX1 CDC50A CEP192 CHIC1 CHIC2 CTNND2 DNAH14 DNAJC5 ESAM FAIM2 FGA GFAP GH1 GJA4 GNAS GRID2IP H2AC4 H2AC6 H2AX HBA1 HBA2 HBB HBD IDE IREB2 ITM2B ITM2C LAMC2 LTA4H MACROH2A2 NBPF1 NDFIP1 NEDD8-MDP1 PAM PDCD10 PHKB PLEC PLEKHB1 PLEKHB2 POU5F1 PRL PWWP2A RAD23A RAD23B RC3H1 RFC1 RPS10-NUDT3 RPS20 RPS27A RPS3 RTL8C SLC32A1 SPTA1 STMN2 TCEAL2 TCEAL4 TMEM59 TMEM63C TUBA1C UBA6 UBE2N UCHL1 USP5 VCP VIM VTI1B XIRP2 YWHAB YWHAG YWHAZ ZFYVE28 ZNF644
Column: fendo-10-00328.nxml--Gene_name
Caption: ubiquitinated sites and 142 ubiquitinated peptides from 108 proteins in PAs and control pituitaries (**Table 2**)  Ubiquitinated proteins identified in nonfunctional pituitary adenomas relative to controlsIREB2H2AFXRPS30ARPS27AHBBTUBA1CZFYVE28HIST1H2ACHBA1VIMHBA2ZNF644TCEAL2NEDD8-MDP1UCHL1IDEUBE2NHBDTMEM59GFAPPLEKHB1PLEKHB2NBPF1XIRP2CEP192H2AFY2ITM2CTMEM63CRAD23AUBE1L2SPTA1POU5F1UBA6GRID2IPC16orf96FAM127AGH1RC3H1AEBP1YWHAZAPOC1SDC4-ROS1_S4;R32FGAALBHIST1H2ABLTA4HPAMRPS3YWHABGJA4RFC1USP5RAD23BVCPACTBRPS20YWHAGCBX1DNAH14LAMC2PLECARID4BPRLGNASCHIC1ANKS1ASTMN2PHKBESAMTCEAL4PWWP2ANDFIP1PDCD10FAIM2DNAJC5SLC32A1TMEM30AATXN10VTI1BCHIC2CTNND2ITM2BRPS10-NUDT3Mprip-Ntrk1 fusion gene

Paper: PMC6540463
